Paper: PMC11251905
Gene lists read by software from the paper's tables and supplementary files (Rummagene). Names were converted to human gene symbols, whatever the organism studied; row order is not kept.

Column: fendo-15-1410066.nxml-Table_1-exposure
Genes (12): ARID1A, COLGALT1, DDRGK1, HIPK2, IK, IRF5, PAQR7, PCK2, SLC38A10, TRPM2, TSNARE1, ZNF142

Column: Table_3.xls-Sheet1-gene_symbol; Table_4.xls-Sheet1-gene_symbol
Genes (13): ARID1A, COLGALT1, DDRGK1, HIPK2, IK, IRF5, OSER1, PAQR7, PCK2, SLC38A10, TRPM2, TSNARE1, ZNF142
